Source: Rummagene, which extracts columns of genes from supplementary tables. Genes are given as human symbols even where the study used another organism, and not in the table's order.

Genes (86): TTC38 ZCWPW2 ADISSP PI3 IL36G TRIOBP TNFAIP2 ZMYND15 TMEM39A ALDOC CENPV PLPP3 LST1 RGS7 PALM3 CD36 ZBTB7C DAPP1 MYCBPAP GPR146 ANGPTL7 SERPINB3 TNFAIP6 ITGB8 SLC30A4 IGFBP5 GABRB3 COXFA4L3 SMIM14 PDE7B THEMIS2 CGNL1 QPCT PILRA CCNG2 POLR3H NPHS1 MAP3K8 PIK3IP1 CCL5 SAXO5 TRPS1 FBXO32 CSF3 PNRC1 TMT1A ABO GBP1 CDKN2B NFKBIZ CIAPIN1 FDCSP ANKRD16 NDRG4 MMP3 CHD1L SPHK2 HNRNPU PELO HECTD4 TNFSF13B RIMBP2 RC3H2 RNASE4 JAK3 SOD2 LCN2 KLRD1 FPR1 OAS2 C21orf58 WDFY2 DDHD1 C4BPB MMP2 TMEM140 SLC2A3 SAA4 GBP2 EHF TNFSF14 KLHL24 PFKFB4 ACKR3 CA12 MAN1A1
Column: pone.0039556.s001.xls-142-FC-Gene_Symbol
Caption: monolayers exhibited at least a five fold-change in expression levels and a p-value <0.05 (**Table S1**)  List of 142 genes differentially expressed with a five or greater fold change in spheroids.(XLS)  Click here for additional data file

Paper: PMC3380922
